Source: Rummagene, which extracts columns of genes from supplementary tables. Genes are given as human symbols even where the study used another organism, and not in the table's order.

Genes (13): GATA3, CD28, GAPDH, GNLY, CXCL8, IL2, IL2RA, FOXP3, IL1A, CTLA4, IFNG, CSF2, ACTB
Column: AJI-87-0-s001.docx-0-Table_S1_Intra-_and_inter-assay_coefficient_of_variation_CV
Caption: Supporting Information  Click here for additional data file

Genes (12): IL23A, TBX21, IL10, IL4, TNF, IL18, IL5, IL13, TGFB1, IL12B, IL15, IL6
Column: AJI-87-0-s001.docx-0-Table_S1_Intra-_and_inter-assay_coefficient_of_variation_CV_4
Caption: Supporting Information  Click here for additional data file

Paper: PMC9285385
